Gene lists read by software from the paper's tables and supplementary files (Rummagene). Names were converted to human gene symbols, whatever the organism studied; row order is not kept.

Genes (9): EZH2, FOXO1, GAPDH, HMG20A, IGFBP3, SFMBT1, SLC1A2, TGFB1, VCAM1
Column: 41420_2022_1057_MOESM1_ESM.docx-0-Gene
Caption: USA. GAPDH was used for internal normalization. The primers were listed in Supplementary Table **S1**  Supplemmentary Table 1

Paper: PMC9110378
